Source: Rummagene, which extracts columns of genes from supplementary tables. Genes are given as human symbols even where the study used another organism, and not in the table's order.

Genes (50): ACTR3B, ANLN, BAG1, BCL2, BIRC5, BLVRA, CCNB1, CCNE1, CDC20, CDC6, CDH3, CENPF, CEP55, CXXC5, EGFR, ERBB2, ESR1, EXO1, FGFR4, FOXA1, FOXC1, GPR160, GRB7, KIF2C, KRT14, KRT17, KRT5, MAPT, MDM2, MELK, MIA, MKI67, MLPH, MMP11, MYBL2, MYC, NAT1, NDC80, NUF2, ORC6, PGR, PHGDH, PTTG1, RRM2, SFRP1, SLC39A6, TMEM45B, TYMS, UBE2C, UBE2T
Column: EMBJ-38-e100330.nxml--Symbol
Caption: transcript levels of just 50 genes (PAM50; Parker et al, 2009; Nielsen et al, 20**1**)  List of the genes used for the PAM50 classificationACTR3BANLNBAG1BCL2BIRC5BLVRACCNB1CCNE1CDC20CDC6CDH3CENPFCEP55CXXC5EGFRERBB2ESR1EXO1FGFR4FOXA1FOXC1GPR160GRB7KIF2CKRT14KRT17KRT5MAPTMDM2MELKMIAMKI67MLPHMMP11MYBL2MYCNAT1NDC80NUF2ORC6PGRPHGDHPTTG1RRM2SFRP1SLC39A6TMEM45BTYMSUBE2CUBE2T

Paper: PMC6627240
